Source: Rummagene, which extracts columns of genes from supplementary tables. Genes are given as human symbols even where the study used another organism, and not in the table's order.

Genes (42): ACTB, ADCY4, ADCY5, ATF4, BPNT2, CDC42, CREBBP, CRKL, CTNNB1, CYP2C9, CYP3A4, CYP4A11, EGFR, ENPP3, GBA1, GJA1, GLB1, GSK3B, HK3, ITGB2, MAOB, MAPK10, MAPK11, MAPK14, MAPK8, NFKB1, NT5E, PIK3CD, PIK3CG, PIK3R1, PLCB2, PLCB4, PLD2, PPP2CB, PPP2R1A, PRKACG, PRKCA, PTGS1, PTGS2, STAT1, TJP1, VEGFA
Column: ienz-34-1609468.nxml--Gene_symbol
Caption: genes were revealed to be differentially expressed in platelet in the EtOAc extract group (**Table 1**)  The top different 42 genes of platelet expression between the ethyl acetate extract group and blank groupPRKACGADCY5PRKCACREBBPPTGS2PLCB2PLCB4NFKB1TJP1CTNNB1ENPP3ADCY4GLB1GJA1ACTBCYP2C9CDC42MAPK10MAPK8CYP4A11PIK3CGNT5EPTGS1STAT1PIK3R1PLD2PIK3CDMAOBGSK3BMAPK11MAPK14EGFRVEGFAATF4CRKLPPP2CBPPP2R1AGBAIMPAD1HK3CYP3A4ITGB2

Paper: PMC6522982
